Source: Rummagene, which extracts columns of genes from supplementary tables. Genes are given as human symbols even where the study used another organism, and not in the table's order.

Genes (7): CCL2, TNFSF14, CXCL13, FCRL5, NEFL, CRTAM, MMP9
Column: NXI-2024-100689.nxml-Table_1-Upregulated

Paper: PMC12477706
